Source: Rummagene, which extracts columns of genes from supplementary tables. Genes are given as human symbols even where the study used another organism, and not in the table's order.

Genes (47): AR, ESR1, ESR2, ESRRA, ESRRB, ESRRG, HNF4A, HNF4G, NR0B1, NR0B2, NR1D1, NR1D2, NR1H2, NR1H3, NR1H4, NR1I2, NR1I3, NR2C1, NR2C2, NR2E3, NR2F1, NR2F2, NR2F6, NR3C1, NR3C2, NR4A1, NR4A2, NR4A3, NR5A1, NR5A2, NR6A1, PGR, PPARA, PPARD, PPARG, RARA, RARB, RARG, RORA, RORB, RORC, RXRA, RXRB, RXRG, THRA, THRB, VDR
Column: onc2017319a.nxml--Nomenclature
Caption: (Roche Applied Science, Mannheim, Germany) was used to design primers and probes for RT-qPCR (**Table 1**)  List of primers and probesNR1A1NR1A2NR1B1NR1B2NR1B3NR1C1NR1C2NR1C3NR1D1NR1D2NR1F1NR1F2NR1F3NR1H2NR1H3NR1H4NR1I1NR1I2NR1I3NR2A1NR2A2NR2B1NR2B2NR2B3NR2C1NR2C2NR2E2NR2E3NR2F1NR2F2NR2F6NR3A1NR3A2NR3B1NR3B2NR3B3NR3C1NR3C2NR3C3NR3C4NR4A1NR4A2NR4A3NR5A1NR5A2NR6A1NR0B1NR0B2

Paper: PMC5770601
